Source: Rummagene, which extracts columns of genes from supplementary tables. Genes are given as human symbols even where the study used another organism, and not in the table's order.

Genes (139): TNFSF14, CRLF2, TNFRSF13B, ITGA2B, CCR4, FCGR1A, MCAM, NECTIN2, CD58, IL21R, MME, NCR2, DPP4, CDH5, SDC1, TNFRSF25, CD33, PDCD1, PDCD1LG2, CD69, NT5E, FASLG, OLR1, CD4, KLRB1, CD34, C5AR1, CD28, CX3CR1, VTCN1, CD40LG, KLRD1, CCR5, TNFRSF8, CD8A, ICOS, EGFR, TNFRSF9, CD163, NRP1, CD22, SIGLEC1, ITGAE, LAIR1, PECAM1, NLRP2, MSR1, TNFSF4, SIGLEC7, TNFRSF17, MRC1, FAS, CD80, TIGIT, FUT4, KDR, IL4R, CLEC9A, ICAM1, BTLA, CD14, B3GAT1, TNFRSF13C, CLEC12A, SLAMF1, CD81, CD47, FCER2, CD70, TNFSF9, FCRL4, TFRC, PTPRC, SELL, TLR9, ITGB1, CD2, THY1, IL7R, PROM1, TNFRSF14, CDH1, CD274, CCR6, VCAM1, ICOSLG, CCR3, LAG3, CD82, CXCR5, HAVCR2, CD207, KLRK1, CD24, CTLA4, FCRL5, TNFSF11, CD5, NCR3, PVR, IL3RA, CR2, CD244, SELP, CD44, LAMP1, ITGA6, CD38, CD101, CD83, CD209, CD7, CD36, GGT1, CD52, CD40, CD96, THBD, NCR1, CD226, PTGDR2, CEACAM8, CD19, TNFRSF18, KLRG1, ENTPD1, KIT, NCAM1, XCR1, TNFSF13B, IL2RB, CXCR4, CLEC4C, CR1, ITGB2, SLAMF7, HLA-F, TNFRSF4, CD27
Column: NIHMS1914947-supplement-table_S3.xlsx-Table_S3_CITE-seq_panel-Table_S3_CITE-seq_panel_List_of_the_189_surface_protein_markers_corresponding_genes_and_associated_sequences

Genes (171): CD22, CD19, KIR3DL1, ICOS, KIR2DL5A, CD163, CD52, LAG3, CD1A, CD8A, CD1C, SELL, ITGAE, TNFRSF18, CR1, FASLG, ITGA2, SLAMF1, TNFSF4, KDR, IL21R, CD96, TNFSF13B, LGALS3, PODXL, PVR, CD244, ITGAL, CD5, CD28, FCGR1A, CD274, CTLA4, ITGB2, CD40LG, CCR8, TNFRSF4, CD69, CD1D, HLA-F, CLEC9A, ITGB1, KLRK1, CD58, KIR2DL1, CEACAM1, HAVCR2, IL4R, SELP, CD70, NCR2, SIGLEC7, IL2RA, CX3CR1, KLRB1, CD33, TNFRSF14, NCR1, CXCR4, FCRL4, MME, IL2RB, XCR1, CD4, KIR2DL2, CD14, CD207, CCR4, TNFRSF17, DPP4, CEACAM8, KIT, ITGB7, TNFRSF13B, THBD, ITGA4, TLR9, ICOSLG, FCER2, SLAMF7, CD27, FUT4, NCR3, ITGA6, NT5E, PROM1, NLRP2, TNFRSF13C, CD24, CD36, CD34, KLRG1, EPCAM, PTGDR2, IL3RA, PTPRC, PDCD1LG2, TFRC, B3GAT1, EGFR, OLR1, C5AR1, LILRB1, NRP1, B2M, ITGAM, ITGA2B, FCER1A, ENTPD1, FCGR2A, GYPA, CD83, FCGR3A, CXCR5, LRRC32, HLA-DRA, CDH1, CD47, NCOR2, PDCD1, MRC1, CLEC4C, SLC3A2, CRLF2, CD40, CD81, CLEC12A, GGT1, MCAM, TNFRSF8, IL7R, PDGFRB, BTLA, THY1, LAIR1, CD209, CD3E, SIGLEC1, NCAM1, CD101, CCR6, MS4A1, PDPN, TNFSF14, CD79B, CR2, KLRD1, ICAM1, CD7, CD82, CD80, CDH5, NECTIN2, CD226, VCAM1, CD44, TNFSF9, CCR5, VTCN1, TNFRSF9, TIGIT, MSR1, LAMP1, CD2, CD38, FAS, PECAM1, CCR3, TNFRSF25, FCRL5, TNFSF11
Column: NIHMS1914947-supplement-table_S3.xlsx-Table_S3_CITE-seq_panel-Unnamed_1

Genes (45): DAND5, SGCG, FGF18, CDH13, ANO5, NPPA, NRTN, POPDC1, ADRB1, FBLN2, SGCD, C1QTNF1, COLQ, TMEM182, CASQ2, ASPN, PLA2G5, CDH2, ERVMER34-1, HRC, LPL, VWC2, BMP10, CHRNE, ADCY5, NPPB, CD36, GLP1R, MASP1, GPR22, DKK3, PROS1, SSTR5, COMP, FITM1, ART3, PCOLCE2, ENAM, DHRS7C, P2RX3, TSPAN9, FAM180A, SGCA, HTRA3, CDH19
Column: NIHMS1914947-supplement-data_file_S1.xlsx-Fig_S2D-Antigen

Genes (6): CDH19, TSPAN9, DHRS7C, SGCA, SLC1A1, VEGFB
Column: NIHMS1914947-supplement-data_file_S1.xlsx-Fig_S2E-Antigen

Genes (62): TIMP3, CCL13, IL5, IL27, CXCL12, IL15, CCL1, TNFSF10, CXCL1, EGF, CXCL8, IL9, IL20, IL17F, MMP1, CCL21, IL22, FLT3LG, CXCL5, IL21, MMP2, MMP3, IFNL2, IL2, TPO, CCL8, CCL2, IL17A, FGF2, IL4, LIF, TSLP, MMP12, CCL3, IL16, CXCL9, IL7, IL3, VEGFA, CCL5, CCL27, MMP8, IL6, MMP13, MMP9, IL13, CSF1, TIMP4, MMP10, CXCL13, CCL17, CCL7, CCL22, CCL15, IL18, IL10, CXCL10, CX3CL1, TIMP1, CSF3, KITLG, IL33
Column: NIHMS1914947-supplement-data_file_S1.xlsx-Fig_S4D-Protein

Genes (72): LIF, IL17A, CCL27, IFNA2, IL4, FLT3LG, IL6, CCL3, IL5, IL1B, IL15, CXCL13, TIMP1, CXCL10, MMP12, CCL17, TIMP4, VEGFA, IFNG, IL2, CCL2, PDGFB, IL18, IL27, MMP3, CCL13, TIMP3, MMP10, TNF, IL22, CSF1, CCL5, TNFSF10, CSF3, CXCL1, IL33, CX3CL1, MMP8, IL9, CCL21, MMP1, IL10, FGF2, IL3, EGF, TPO, CCL8, CCL22, IL13, CCL26, MMP13, IL17F, IL20, CXCL8, CXCL9, CCL1, CCL24, TSLP, MMP2, CCL7, IL25, MMP9, CCL15, IL16, KITLG, IL7, CXCL12, IL21, CXCL5, IL1A, CCL11, PDGFA
Column: NIHMS1914947-supplement-data_file_S1.xlsx-Fig_S4D-Gene

Paper: PMC10468758
